Source: Rummagene, which extracts columns of genes from supplementary tables. Genes are given as human symbols even where the study used another organism, and not in the table's order.

Genes (1326): FLVCR2, MS4A7, ARHGAP17, HIPK3, PARP1, IFNGR1, ZEB2, DISP1, RPS19, TSPAN3, P3H2, HIVEP2, SQSTM1, ANKRD22, DPH6, LARP7, DHX34, ERC1, PRKRIP1, RBM14, TMSB4X, DSE, APAF1, RPL39, CCDC144A, KDM2A, CYBA, SAMD9L, OXR1, MGAT5, FAM177B, CCND3, TBC1D4, AXL, HS3ST4, STAT5B, CDC42BPB, PDE8A, PRP4K, PLXNC1, TSEN15, SLA, SURF4, TRPM2, BPTF, NSUN2, PCMTD1, RORA, GDAP2, NT5C, GK, PICALM, KAZN, MAP4, EML4, CTNND1, SCAMP2, CPEB3, SRRM2, SSR1, YBX1, SYNDIG1, EDF1, ANKRD36B, GNAS, CRBN, SAMD4A, CCNL1, TMEM41B, CD226, DEK, KIF26B, TTC17, BHLHE40, DRAM2, TMEM65, STX8, NAA35, COXFA4, VAV3, RPTOR, SLC7A1, AP1B1, FRYL, ARHGAP24, AK2, LPAR6, OAZ1, SOD1, SERF2, SND1, DISC1, RPS14, USP53, ERICH1, PPP2CB, RBM39, ZC3HAV1, PGM5, AHNAK, STAT4, SMCHD1, RAPH1, USP48, NSUN3, TFRC, ZSWIM6, SAFB, LTBR, ATF7IP, RPL19, CPVL, TIAM1, POLD4, ACTR3, PGK1, H3-3B, FBXO25, IKBKE, COX6C, PHTF2, SLC4A7, TAPT1, SLC15A2, WAS, SH3RF3, C6orf62, GAA, CD46, ROR2, PRCC, RNASEK, PPP2R5C, WARS1, ROCK1, CFDP1, CLIP4, RPL13, PRNP, ERN1, RPL6, ALCAM, MDM4, STK10, SACS, TRIM13, ANKRD11, NCK2, DPY19L1, KIRREL3, FOSL2, YBX3, PREPL, MGST3, BIVM, REV1, ZNF407, NRDC, PJA2, PRDX1, PIAS1, UBP1, JAK3, CNPY3, TRERF1, TRMT13, FNIP2, SH3GLB1, TNFAIP2, TSHZ1, SYNE2, HSP90AA1, GNLY, ATF5, FCGR2A, CDV3, NDRG2, CMIP, ARL6IP1, ITPRID2, NOAZFP, VSIR, NFATC1, PCNX4, ABR, PFDN5, MT-ND3, PPFIA1, GLIS3, MEMO1, MYO1G, TAF15, SPRED1, MARCHF5, CDC73, MYH9, TUT4, GLB1, LCP2, RPL21, PDK4, CAPZA2, BROX, HLA-A, TRAPPC12, FBXL5, CCNY, TMEM33, OSBPL6, HS6ST1, MAN1C1, BCL11B, DIAPH1, RPL29, CEP152, FAU, ORC5, HNRNPU, ZC3H12C, PDXK, GRID2, PHAF1, SYNGR2, PRPF18, SYNRG, SLC11A1, CCDC50, IER3, SAP25, ZCCHC7, PRKAR1A, CMTM6, NUAK1, RAP1A, GPATCH2L, HK2, LST1, ETS2, TMEM119, MLXIP, ITM2B, MED13L, GALNT1, KDM4B, TAF2, LTC4S, SRGAP2, ESD, MICAL3, ABHD12, CHN2, EXT1, ANK3, SERINC1, CDC14A, PPARG, GOLGA8A, PITPNC1, MYL6, SEC16A, FNDC3B, ARPC3, CD14, SMAD3, PLB1, ATP6AP2, FOXK1, TANC1, RASA2, ESYT2, RPS23, ATP6V0B, LNPEP, ABI2, EIF1, ELMO1, SLC20A1, IFNAR2, ERO1A, ANKZF1, ZDHHC14, ARHGAP5, CREB5, ATG2B, MINK1, HLA-DRA, ACADVL, KRCC1, RMDN1, EIF4G1, TMEM51, STX3, ARHGAP21, PPP2R2D, SLC22A23, TUBGCP2, IPO9, TMEM181, MLXIPL, TBL1X, ATXN1, SRGN, ATP8A1, SFT2D1, PRRC2C, PSTPIP2, PLEKHO1, EVI5, SIPA1L1, ARRDC1, ATG16L1, TTLL3, LENG8, PRPF8, GABARAP, ATP11A, BNIP3L, STRBP, SAT2, SMARCA1, BAZ2B, ARHGAP32, WDR1, JAZF1, KCNQ3, SIRT1, SKAP1, HSPH1, DNAJC3, PAXX, ATP6V1E1, DDX55, EGLN1, EIF2AK2, EIF4A2, FAM162A, RPLP0, C1QC, VPS13C, CMTR2, PABIR2, GNL3L, ADAMTSL2, BCAT1, USP9X, CNOT9, PLD3, EIF3A, CEBPA, CHLSN, SP3, NSUN6, RPS15A, ADAMTS17, S100A11, CALR, FCGRT, TLR2, ARHGAP45, APOC2, VPS53, RAB11A, NBAS, UBB, FYN, LINC02798, RLF, ETV6, ABCG1, KLC1, ASB3, NFKBIA, HELB, PTPN14, IKZF1, LRP1, PPARD, RGL2, ACAA1, ACYP2, NIBAN1, PLA2G15, KCTD12, DYNC1H1, ICE1, SYTL3, RPL32, GPR183, CHURC1, IRF7, ERGIC1, NIPBL, TK2, HERC2, AIF1, STX16, PIGF, XYLT1, SLC9A9, TAF11, PAPOLG, ZKSCAN1, CD63, CADM1, CCDC93, PLEKHA2, NAP1L4, CREB3L2, PCLO, ABCA5, SLC25A37, ANXA11, RAPGEF1, TTC39C, RPS27L, RPL28, NCEH1, HSPA9, LAIR1, UBE2B, DNMT3A, CACUL1, CHST11, INPP5F, CCDC88A, MBNL2, RECK, HDAC4, IRAK4, IFI30, DAB1, BST2, SYTL2, PPP1R3B, PIP4P2, LRRFIP1, MIB1, TREM2, P2RY12, CHST15, ATP6V0E1, TCOF1, ASAP1, PLSCR1, REEP5, LGALS8, NCKAP5, RPL15, IRAK3, NSF, ARHGEF10L, LPCAT2, SPAST, IARS1, ADGRE2, ARAP2, CPED1, MAPK10, HECTD2, TRAPPC9, MACF1, MAP4K4, MSH3, GMDS, OXNAD1, P2RY13, YPEL3, ERCC6L2, KANSL1, FCGBP, DDX24, CLCN5, SLC71A2, DUSP1, BTN3A1, SMURF1, WSB1, N4BP2L1, ATP1B1, ATP6V1B2, AKAP13, PIK3AP1, GRAMD4, LY86, PSMC6, PID1, GPX4, MCF2L, IRF2BP2, CD53, CEBPB, ATP5MC2, DENND3, CDKN1A, STEAP1B, CEMIP2, ITGA6, MSI2, CRACR2A, CAMKMT, UTY, SNAP23, ARID3A, IDH1, NEB, CALM3, GALNT10, GSTM2, UTP6, FNIP1, SLCO3A1, MT-CO3, GTPBP4, RPS5, RGS16, UBE2E2, CDR2, SGPL1, XAF1, SF3A3, TOP2B, CD302, ATP6V0C, NUP210, ILRUN, CPA6, SALL1, FMN1, SDK1, AKT3, LYL1, SRGAP1, CGGBP1, NAMPT, ZNF121, FOS, ATP2C1, STAB1, STAT3, IL13RA1, MX1, SMC5, LAMTOR4, OSBPL3, KAT6B, PDGFA, UNC93B1, RALGDS, DLGAP2, MAN1A1, GBE1, ICA1, AGO2, UQCRB, KHDRBS3, SLC2A5, HIP1, RPS16, TMSB10, CEP83, GPS2, ACSL1, POLR3A, DENND2D, SPP1, C3AR1, MGAT4A, DYRK1A, FRMD4A, HSP90B1, EML1, INPP4A, TRIT1, PTK2B, RPL3, OGFRL1, ADSS2, KCTD20, R3HDM1, EIF5, PLCB1, QSER1, ILF3, RPL34, PRKCQ, GRAP2, ARGLU1, CD81, BNC2, TNFRSF1B, TMEM131L, TTC7B, RPL14, ADARB1, WNK1, DOCK9, HRH2, NPIPB4, CREBBP, AMPD2, DDX60, NARS1, FBXL20, ANKS1A, NCK1, CMTM7, GRN, ALPK1, SRSF6, AFTPH, CXCL16, CDC37, RPS2, SERP1, C1QA, RPL18, WDFY4, LAPTM5, UBC, SRSF7, GOLGA8B, ARHGAP25, APOE, TNFSF13B, SERINC3, IKBIP, IL7R, ARHGAP18, PDGFB, TOMM7, NF1, NUPR1, BTG2, MYOF, SP110, PARP9, GPR34, RXRA, HMGXB4, MT-ND4, ZNF292, ACTB, ARL6IP4, KCNAB2, OSTM1, SUCLG2, FGD4, XRCC5, FGFR1OP2, GPM6B, HNMT, PGGHG, SESN3, MAPKAP1, MCM9, RNF213, DENND5A, DOCK11, IL10RA, DNM2, APOC1, SLC2A3, MXI1, MSR1, RUNX2, LITAF, TMEM106A, TUBA1B, CARNMT1, ANK2, SH3PXD2A, PIP4K2A, ARRDC3, MRC1, IGF2R, KIF16B, RGS10, TRMT1, LAP3, NPAS3, DDX60L, ACSF3, SMCO4, SDHAF3, RPL10A, CASP10, CAP1, ATXN7, TPM1, ANKRD36, PRKX, C1QB, FLI1, TMT1A, KCNC3, SECISBP2, RPS11, TBL1XR1, EEF1A1, IFITM10, GNG7, CD93, NDUFA13, ZNF736, MAF, PAM, SSBP2, PPIA, TC2N, SPTAN1, EXOC2, ODF2L, RPL7, SS18L1, DCTN4, SIL1, CHPT1, RPL37A, EIF2AK4, MLH1, RASA3, MEF2C, LPP, PIK3R1, PLXDC2, NPC2, MDH1, LAMP1, TBC1D2B, EPS8, SP140, KLHL24, HIVEP3, NAGK, MBP, CYTIP, SNX3, NUCKS1, SRRM1, DNMT1, HNRNPL, PCBP2, TYROBP, HEATR3, PKN2, SPARCL1, CBX5, MANBA, ZNF267, IFNAR1, EPS15, PTPRJ, GAL3ST4, NDUFS5, PTPN2, SRSF2, MACROH2A1, STK17A, FAM20C, RPS7, SLC20A2, METTL25, PTPRE, PRKCA, BAZ1A, CYRIA, PRKCH, RPL11, DARS1, MS4A6A, CST3, ST3GAL1, AP2M1, SLC7A5, RUNX3, AKNA, TAB2, CMKLR1, MAPK8, RPL30, RANBP9, IL1RAP, PADI2, RPL27A, FRMD4B, TMEM168, IL4R, PTPN6, SORL1, ZBTB16, PTPRC, NICOL1, EFCAB14, FMNL2, MT-ATP6, RPL18A, NPIPB5, SFSWAP, CKB, SNAP25, PXK, GPM6A, DICER1, MTSS1, BRD1, ARL5A, SLC8A1, CTSB, LIMD1, STK39, RAB27A, MCF2L2, LARS1, TLR4, RASAL2, RPS3A, KMT5B, LNPK, MT-CO2, UBE2W, KCNQ5, CAPN3, PDK1, LRMDA, ACSS1, PPP1CC, TBXAS1, ZMYND8, GLG1, PSMA3, SQOR, LPAR1, NFATC3, TRIM22, IER2, RTN1, PRKCE, DPYD, TEC, MPRIP, MYO18A, GNG10, TMEM50B, TGFBR1, MXD4, PARP14, SLC30A9, CADPS2, PACSIN2, MYBL1, COX4I1, LGALS9, XRN2, MARCKS, RAC1, SETBP1, EED, CARMIL1, EMB, CTSD, LPXN, RPS15, INPP5D, UCK2, CTBS, PPT1, ZNF280D, TOPBP1, PRORP, MEF2A, ANKRD36C, GPNMB, ZNF331, TENT2, NVL, THEMIS, MYO10, CRCP, PRKAG2, ZNF91, TBCD, KCNQ1, SLC38A1, ITGB5, CREBRF, FNBP4, SIGLEC9, CEP192, NR3C2, ANKRD44, LMBRD1, N4BP2L2, RAB31, CD44, ZNF609, PIK3C2A, MNAT1, UBA52, BABAM2, MARCHF8, NCF4, ATXN10, HLA-B, HMGN3, DOCK2, TRIM25, GRINA, CLEC19A, CELF1, ITGB3, GLUL, MICAL1, ZNRF2, PCNX1, MAP3K20, PDGFC, DROSHA, SLCO2B1, INPP4B, PDE4B, SMARCA4, RNF166, TSC22D4, RTN4, FTL, RPS13, NEDD9, HEG1, PNN, ITCH, TTC28, PLD4, COLEC12, ATF4, MAP1B, GPSM3, GPI, VPS13A, REX1BD, FOXO3, BCO2, POM121, HLA-E, CD74, HLA-C, VEZT, STAU1, HLA-DPA1, LAMP2, EVL, ATP5MG, RRBP1, SH3RF1, CDK9, ING5, SIPA1L2, KLHL6, BTAF1, MARCHF1, ATP5MJ, ANKHD1, SFMBT2, ANKLE2, TBK1, MIDEAS, MNDA, PARD3B, CYBRD1, FYCO1, BTG1, WDR45B, JUND, SIPA1, NRXN3, CWC25, SARAF, ADAP2, USP15, CYTH1, SPATA13, TSPAN14, PFKFB4, PRKCB, PSAP, CTSS, PNPT1, TAF1D, KRR1, SEPTIN6, CLEC2D, PARP8, UBE2G2, ADAR, POU2F1, NLK, MRPS5, RPS9, CIITA, CPNE8, PARP12, STAT2, UTRN, GAPDH, SNCA, DPP7, SLC25A26, RNF10, EXOC6, NEK6, MTMR1, PIEZO1, SEMA4D, MAML3, IFIH1, FAM13A, FARP1, MT-CYB, FASTKD1, ALOX5, RPS28, SERPINB1, RNF149, LAT2, HSPA5, PDE3B, CASK, B3GNT5, YAF2, FERRY3, RHBDF2, SLC2A9, CPSF7, CHD3, ARRB2, SPCS2, JMJD1C, AFG2A, SNRNP70, CBL, MLLT6, KYNU, HK1, DOCK10, KDM3A, SLC6A6, EDA, FNBP1, FOXO1, NUCLEOLIN, HSD17B12, RAB20, ARFGAP3, CSF1R, FAM135A, HNRNPDL, DNAJC5, IFI44L, TP53I13, PINX1, FGL2, CAMK4, KPNA4, MLKL, TBC1D22A, MAN2A1, MS4A14, HNRNPA3, GRAMD1A, BHLHE41, ITGAV, SMAD2, RUNX1, DOCK4, ZFHX3, CBLB, MRPS25, RPLP1, ENO1, RTTN, BCL6, LAPTM4A, RNPC3, CHCHD10, PCNT, GOLPH3, SOCS6, CSGALNACT1, PAG1, FOXP2, ANXA2, CUL1, KSR1, TNFAIP8, FEZ2, SESN1, LIMD2, MARK3, XXYLT1, GLCE, YEATS2, ERO1B, TRABD, CREG1, CNOT6L, MIF, AGFG1, VOPP1, SNAPC1, PDE7A, PBRM1, FCER1G, RFX3, TMEM117, RBM12B, FBXO9, TNS3, IL6ST, HNRNPR, ACTG1, RPL9, NME2, SH2B3, HSPA8, ARHGAP26, SART3, EDEM3, OSBPL1A, SFXN1, PFKFB3, ZNF302, PATJ, MTMR10, RPL7A, CHSY3, SRGAP3, OSBPL11, TCF12, HPCAL1, WDR11, SMURF2, CAMSAP2, TNRC6C, LPAR5, PRKDC, DDX21, KLF13, TARS3, HSPA1A, SETX, ZMIZ1, FKBP15, KAT2A, FAR2, PTEN, TLK1, KATNIP, DEPTOR, PTDSS1, NPTN, CASS4, NINJ1, BACH1, CHI3L1, LYRM4, ATP9B, ELL, WDR6, GAREM1, PEAK1, PIAS2, SP140L, LMNB1, TPP2, MIS18BP1, PUS7, TPP1, ACER3, SKIL, FLT1, IQGAP2, CLYBL, NHSL1, TENT4A, COPB1, NDRG1, KMT2A, F13A1, RNF144B, PLCB2, TPR, MAP3K3, C1RL, MX2, TMBIM6, RBL2, EP400, SSH1, ZNF638, AKAP9, FCGR1A, TBC1D14, MDFIC, SELPLG, CYLD, HDAC9, LPCAT1, IRF8, CORO1A, TRAPPC10, TNFSF10, SMARCA5, SLC18B1, MICOS10, CLIP1, STK17B, RPL41, HNRNPK, ANKFY1, CDK19, ANKRD28, RPS27A, ARHGAP4, DHRS3, AUTS2, IFI44, CNOT2, KCNK13, CENPP, PREX1, CX3CR1, TSC22D2, USP36, VSIG4, KPNA3, CDK11A, POLR2J3, HLA-DRB1, DLEU7, KCNIP1, CCNI, UBXN2B, XRN1, PTPN1, HECTD4, EPB41L2, A2M, LIMK2, RASGEF1C, ZFP36L2, FMNL3, SLC38A9, MTHFD1L, OTULINL, ETS1, MIOS, GAB1, GABARAPL1, PILRA, PAN3, VPS13D, SEPTIN9, UBR4, PLXNB2, MDN1, ATP5IF1, PRPF39, UVRAG, UPF3A, SUSD1, DGKZ, DYNLL1, MIMS1, TNKS, ZFC3H1, RPS4X, TRIM14, NCF2, TRNT1, RTCB, MYO1E, HLA-DMA, FOXN3, MOB1B, CBFB, NUP43, EPSTI1, GRSF1, NRIP1, MED10, ARL6IP5, CABIN1, RAP2A, CUL4A, NCAM1, PIM1, CARNS1, ADORA3, IRS2, IFI16, HSPA1B, LRRC28, RNF13, ASAH1, RHOT2, ZNF592, LILRB3, SUDS3, PITRM1, HERPUD1, GLS, PLEC, PCNX2, FERMT3, SKAP2, RPL10, CTSZ, ADGRG1, PFN1, WWOX, SLC38A2, RBMS1, SPOPL, TRIM56, ARHGEF7, FOXN2, PTPN18
Column: NIHMS2069122-supplement-9.xlsx-TableS7B-Significant_DE_features_between_ALS-Glia_and_control_microglia

Genes (1824): PLA2G4A, SMARCA1, DYNC2I1, TNS3, YWHAG, ZNF804A, DDX5, SKAP2, IPCEF1, PALD1, IFI44L, FTH1, VPS13B, CCT3, BRD7, MOB1B, HMOX1, CA5B, OTULIN, RPS6KA1, MT-CO2, BCL2, C6orf62, GLIS3, DRAM2, PHF3, NDUFAF6, ITPK1, CD93, SCAMP2, LPAR5, MSI2, IQGAP2, PPTC7, STAB1, SH2B3, RRAGB, C1GALT1, KDM3A, SHLD1, CRYAB, PITPNA, GIGYF1, TMEM156, YPEL3, CELF2, ARHGAP31, TMEM165, ADORA3, MFSD1, MARCHF8, SYNCRIP, MTMR10, POLD4, STAT1, PSMA1, COX5B, FBXO9, HSD17B11, CNTNAP2, TET3, PAXBP1, GPD2, GGA1, SLC1A5, PCMT1, KCNIP4, STEAP1B, INTS3, NRDC, IQGAP1, ARHGAP9, TNFRSF10D, MICOS10, FGL2, TNFSF13, PISD, LDLRAD4, ATF2, ARAP1, SRGAP3, ACAA1, DUSP1, ADPGK, ECPAS, FER, PTMA, GSE1, ELMO1, CXCL16, LTBR, PLCB1, SLC1A3, HNRNPDL, SMAP2, ADAM10, TASP1, BTG1, PRP4K, RPS19, STX16, TMC6, CDC42BPB, LRRC4C, CACUL1, CASP1, UBE2E2, RAB14, DDX46, ARAP2, SLC39A10, KRCC1, ARMH3, UHMK1, UBL5, ETV6, MED12L, ANK3, RHBDF2, SWAP70, LARGE1, PIEZO1, ARHGAP4, SS18, LCOR, ADAMTSL2, COX4I1, EXOC4, EML1, DMTF1, WDFY2, EIF3B, UQCRB, MT-ND4, ZNF160, ATP5F1D, UNC93B1, BIN2, LYPLAL1, RPS7, GLCE, TPM1, ABCD3, WNT5A, RPL23, RAB10, CSF1R, PPP1R18, KIAA0232, BCL6, CELF1, APP, MT-CO3, CTNNA3, GAP43, KCNQ1, PPP2R3C, SMG1, SETD3, SLC25A28, ATP2B4, NME2, CPM, TRIM37, RHOT2, PPFIA1, FBXO34, JMJD1C, PLEKHB2, EPB41L2, RPS23, ITGAM, BIN1, PPP2R5A, PAK1, PHF11, CHN1, GRB2, BASP1, N4BP2L2, RHOB, TCIRG1, MZT2B, NFKBIA, NAIP, RPS18, KLHL5, SPARCL1, PPARD, GAS6, DYNLL1, MTHFD2, CDIN1, NFAT5, CCDC47, FNIP2, AXL, REV3L, NPTN, ZNF800, GPALPP1, IL1RAP, MORF4L1, CCDC7, FLOT2, CDK8, QDPR, AFDN, RPL30, RIN2, CCT4, CALM1, NUMB, SAFB, FMNL2, MARK2, BST2, NR3C1, EPS15, CPE, ZNF248, PCNX1, PIK3R5, RFX3, SLC9A9, HERC1, ATP5MK, TRPS1, WDR33, ACADVL, SRGAP2C, CACNA1A, KIF2A, NCOR2, ANKRD26, PARD3B, TMEM59, GNAQ, CD83, SFPQ, CTDSPL2, RHOH, MAT2A, CEP170, CCDC6, ZMYND8, SH3GL1, ENTPD4, SIRPA, PFDN5, NNT, AQR, DOCK4, SDAD1, SPIRE1, IER2, PSMA7, ZBTB7A, EEF1B2, PDE4B, RPS8, GAA, CAND1, C1QC, SIK3, HNRNPA2B1, NUCKS1, PPP6R3, TANGO6, ANKS1B, ACSL1, SSH1, CDKN1A, SAMHD1, ZNF277, ATM, TRIM22, ST13, ANKRD22, SRSF2, SLC25A4, PLXDC2, PDE3B, ARHGAP24, UBC, UBB, CPQ, PLEKHO2, ZC3HAV1, OSTF1, DIPK2A, DKK3, MPZL1, KMT2C, SYT6, ZNF331, MAFB, CHIC2, AKAP13, ITGB2, FYB1, NOTCH2, EHBP1L1, KIAA0586, PDXDC1, PRRC2C, NOL10, PLCL1, SMCO4, BOD1L1, SERPINB6, RTN1, PSMD1, ARHGEF10L, NCAM1, PLA2G7, BTBD8, PARP8, INPP5F, MAPK9, PNN, NOTCH1, RBM25, MSANTD2, BAX, RPS14, KCMF1, SLC30A7, AMPD2, XPO1, MDN1, SNX5, TLE3, NUP160, PRMT2, PXN, STARD13, VAMP2, SAMD4A, FAM133B, ARID2, DAAM1, NARS1, GPM6A, RLF, EIF4A1, SRPK2, TMBIM1, NDFIP1, SAP25, ZRANB2, SHOC1, REPS1, NEFL, RPL34, POGZ, RMDN1, WSB1, BCAS3, HP1BP3, RAB7A, GAREM1, PAK2, MAML2, MDH1, TNFRSF1A, XYLT1, QKI, TBC1D12, AHI1, DSCAM, GABARAP, APLP1, NRIP1, DUT, CENPP, SGMS1, INO80D, RASSF2, RPLP2, UXS1, SYNE1, SETBP1, CTBP2, TNRC18, SLC44A1, SPIDR, TBC1D8, PDIA6, IFRD1, DDB2, EYA3, BRD10, HCLS1, SLC11A1, EIF4A2, STK3, RPL21, LRRFIP1, PPP2CB, GPSM3, HERC2, AUH, CPEB3, MYO6, PSMA3, NSD3, RYR1, FBXW11, SSB, WBP1L, PCSK1N, TP53I13, MRTFA, TLR10, TFB1M, NPC2, CEBPD, MKNK1, ATP6V0B, LGALS9, NDUFS2, RBM47, TPI1, VSNL1, BEX3, TUG1, UTRN, CTSB, IDE, TMOD2, COX7A2, RPL5, GRN, RPL29, SYNDIG1, CEP128, BEX1, ARIH1, SIL1, LRRC8B, PDPN, ATP8B4, ARHGEF9, MCL1, FHOD1, MAP3K2, SPRED1, MAGI1, GOLPH3, SPEN, ATP5MC2, UCHL1, TBCD, YY1, SNX10, CDK9, DCAF1, HDAC4, TNFRSF10B, RAC1, CDC37, SSR3, CYTH4, USP8, PPP2CA, HLA-B, STK10, ATP1A1, ARB2A, MARCHF3, HYCC1, ELF2, NABP1, CLEC16A, CYFIP1, CEP85L, MIA3, NACA, BMP2K, ATP5PF, CREB3L2, DOCK7, PSEN1, ATP5F1A, UBE2J1, SOCS3, ARHGAP18, RPS6KB1, P3H2, EXOC5, OLR1, TRPM2, ZC3H6, BAZ1A, WDR6, MAGT1, GAPDH, LPAR6, UBAP2L, TCF4, SEM1, SUGP2, DNAJC1, FNIP1, NRGN, RALY, OLFM1, FTCDNL1, TMEM87A, FMN1, MYO15B, CDC42, TNFRSF1B, PRR14L, CADM1, PRKACB, SPOPL, BANP, ASCC2, MAN2A1, SELENOH, PPA1, PRDX1, YWHAQ, TAL1, KIN, ARHGAP45, P2RY12, ARID1B, FSCN1, TM7SF3, OXSR1, NKTR, SRGAP2, USP22, EEF1D, TCF12, YPEL2, HNRNPL, SERF2, CBX5, ST6GALNAC3, MLXIPL, LINC02798, RPL38, PTPRA, MAP2K1, CD74, STK17A, ZFP36L1, SNX9, ZNF24, AASDH, CNST, MRE11, CNPY3, CTNND1, CBFB, DEK, EDA, LRMDA, RPS26, SPTBN1, KIFAP3, LYL1, RPS4X, SP100, DIP2B, IFI44, SOS1, EDF1, ADGRG1, ENO2, RPS29, ROCK1, GOLGA4, PKM, RAD50, CAMK2G, TLR1, SMURF2, ANXA4, KDM2A, ATP2B1, MB21D2, TXNIP, GAK, PGP, MDM2, MICAL1, SLC36A4, TAB2, ID2, WIPF1, NMT1, MBNL3, NAP1L4, ILRUN, SCG5, TYMP, RPL7A, AGO3, TERF2IP, SNX3, LMO4, BCL2L1, DHX29, SNAP25, SERINC1, NAPB, RPL18A, LDHA, TRABD, MAPKAP1, EPS8, KCNIP1, UBE3C, SLC25A3, ATF7, DAB2, SDCBP, YWHAB, RAB8B, PLXNB2, PLAG1, VTA1, USP9X, USP4, ENO1, FCGR1A, EXOC6B, SLC11A2, RPL8, CCDC88A, ABCB7, TENT2, TLR7, SOAT1, LOXL3, LDHB, ASAP1, DAZAP1, RUFY2, KAT2A, OTULINL, GLB1, ANP32A, GTF3A, CENATAC, DSTN, MBP, CTSZ, BSCL2, MIS18BP1, RBM6, GRSF1, MAF, NUFIP2, CLEC2D, SLC12A9, PLAGL1, PRPF38B, CYTH1, CHCHD10, SET, SLC38A10, TMEM51, ADAP2, NSD1, ZNF83, GNAS, LIMD2, SGK1, VTI1A, ATXN10, ALOX5AP, RPL9, R3HCC1L, KLF6, ZFP36, PTPRJ, ATP2C1, MNDA, HS3ST4, ELOB, PPIA, PDGFB, CHCHD2, BNC2, POU2F2, ARHGAP21, SETD2, QTMAN, RNF111, SSR1, SRP14, G3BP2, MCTP1, INO80, PSMC6, AZIN2, MS4A4A, SRFBP1, SLC20A1, ICA1, PRKDC, CHSY3, BRAF, HLA-DMA, FDFT1, PIBF1, SEPTIN2, ELL2, GMPS, TSC22D1, ROCK2, SLC35D2, PPP3CC, DNAJC7, SEL1L, LRRK1, NAALADL2, ARHGAP15, RPL36, WDR70, TMEM33, MT-CYB, ST3GAL5, SRRM1, PLEKHO1, GNB2, NPM1, TMEM50B, APBA1, SEC22A, LCP1, MIF, HDAC7, UQCR10, SESN3, JUNB, SERINC5, MBD4, IKZF1, LRP1B, TTC1, SNX24, SPPL2A, VMP1, VAPA, CECR2, BMAL1, FCHSD2, NPEPPS, RPL11, LTC4S, CAPZB, EIF4G3, PHC2, HSPA1B, GGA2, CKB, CKAP5, PLD4, STAT6, ZFAND6, ARL6IP1, VOPP1, ACTR3, NHSL1, TCF7L2, KMT2E, ZFHX3, XAF1, RGL2, ZZZ3, ITGB1, A2M, DOCK11, GRID2, DIPK1A, VPS4B, PICALM, ATP1B1, RNF150, TOMM7, LPIN2, HAVCR2, SPIN1, PNRC1, CEP162, ZC3H15, RAB31, CTIF, JUND, MGST3, SREK1, SNW1, BAZ2A, ANKRD17, KDM4B, SEC62, TRAPPC9, RPL35, RPL26, PBX1, ORMDL1, SREBF2, PBX3, TMCC3, STMN2, COLGALT1, SIRAL2, RBFOX1, RCC2, CDK5RAP2, TANK, BAZ1B, RNASEK, PNPLA6, TMEM119, CTNNA2, DOCK5, FKBP5, DDX10, ARPP19, SNX13, VAV1, NUAK1, MRTFB, ANKLE2, BRWD3, NOL8, ZNF302, SEC23A, ASXL1, PGK1, ZNF655, TAX1BP1, INPPL1, VSIG4, ZNF644, COPA, SAMD4B, SYT1, MAPK8, MS4A7, PAFAH1B1, ARRB2, SARAF, OSBPL1A, PURA, NPAS3, STOM, MAN1C1, IRF2BP2, KLF12, SLC25A13, PGGHG, CTSH, CHD9, SLC8A1, DDX1, SIPA1, STK17B, RCBTB2, COMMD10, CALM2, TNFAIP8, KBTBD12, RPS28, PITPNB, PSMD14, STAMBPL1, NAP1L1, SLC10A7, ZSWIM6, TNK2, MTSS1, MGAT5, GLUD1, KCNC3, CBL, RPLP1, PRR5, SRSF6, MAP2, SCFD2, VDAC3, KBTBD2, NFIC, RASA2, UBXN2B, POLA1, TASL, HLA-DRB1, RNASET2, MT-ATP6, TCF25, GLDN, WNK1, TAGLN3, TRMT1, BTBD9, SLC7A5, PAN3, SHTN1, BTBD10, TAF1B, CACNB4, UBA52, PRKAA1, LUC7L3, TRAM1, NEGR1, PDGFC, HLA-DRA, PIK3CG, KLC1, EIF1, SLC43A2, FKBP15, XRCC6, TMA7, ATG16L2, SSBP1, RPL37, ITGB5, CASP4, KIF13B, C3AR1, SSH2, TRA2B, MS4A14, RPS6, FAM20A, OXR1, HNRNPC, N4BP2, XPO7, MSR1, SRSF7, DECR1, THEMIS2, CCNH, TSC22D4, RNF213, SCN1B, BABAM2, FUBP3, NSD2, UPF2, RAP1A, RGS16, PRELID2, HMGN3, RPL32, PREPL, XIAP, RPL24, RPL14, DSE, FAM177B, UBE2V1, ARHGAP27, ZDHHC20, NCK1, GRAMD1A, PTPN18, ATP6V0A1, ZNF117, TSC22D2, SAMD9L, STXBP1, METAP2, EIF2S2, WWC2, SALL1, UQCRH, CCAR1, YBX1, CEP192, RPL39, UBE2E3, OSBPL8, UTP6, ATP5MG, TTLL5, TTC28, FUS, STMN1, ZDHHC21, ENC1, HSP90AB1, NDUFA10, TAF11, ERP44, CD81, SH3TC1, TMEM176B, MSL3, RPS6KC1, MCF2L2, MAP3K5, KYNU, STXBP3, SAMSN1, PTPN6, TIMM23B, LNPEP, NAA15, DLEU7, GPR65, CD226, KLHL18, EPB41, VPS37B, RPL41, CDC42SE1, GTF2A1, CCDC18, CPSF7, COG5, FGD4, ZNF518A, KCNMA1, RBM33, INPP4A, SUB1, SBNO2, S100Z, CAP1, PRKN, H2AC6, ATP11C, ATF6, FAM13B, RTN3, AVL9, SNRNP70, ALG13, RBX1, LAMP1, DCAF6, TASOR2, CATSPER2, MT-ND1, HEATR5B, CFLAR, CLASRP, IL15, OCIAD1, SLC35F5, NECAB1, PSME4, HLA-DPB1, EEF1G, COX7C, TBCK, ADD1, IRF9, GPATCH2, SLC4A7, EEF1A2, ZMAT1, KLHL6, TLR2, TRIM44, EPSTI1, MLXIP, PTK2, FBXO11, SLC16A3, CANX, CHD4, HMGB1, CPED1, RIOK3, DCP2, C1orf162, ERICH1, NAV3, VPS13A, PTPRG, C1QA, RPS3A, LGMN, SAMD12, LENG8, IDS, DEF6, HSPA8, ATP5MC3, PREX1, EPN2, CIITA, NCAM2, ARPC3, ABCC4, GASK1B, COXFA4, DGKD, MEMO1, SUPT3H, ZC3H7A, RPS27A, FCGR2A, SERINC3, CEBPA, ABL2, TMEM106A, USP24, CHKB, RTF1, KCNQ3, MAML3, OSBPL3, ATP6AP2, SH3PXD2B, PYGL, ITSN2, RPS25, SKP1, THY1, VPS36, HLA-DQB1, UACA, TNFAIP2, RBM19, RPL23A, ACACA, IFI16, USP32, IL10RA, ZHX2, ZNF292, KPNA4, C1QB, SNRPN, NICOL1, PPP2R2D, PRDM2, UGCG, MTURN, NDUFS1, TLN2, CCR1, SELENOW, ITSN1, SNCA, SRGAP1, FERMT3, UBE2D3, CTDSP1, HCK, APOE, NRP1, USP3, MAP3K3, ADGRE2, FOXN3, PLEKHM2, MAN1A1, IER3, ATAD2B, PLEC, NRXN1, NUP42, RPL27, ROBO2, PRKCA, TTC14, BNIP3L, NFATC2, FCGRT, EIF4EBP2, RPL3, HSP90AA1, SFMBT2, SYT11, CLK1, ZMAT3, ESR1, TPRG1, NDUFS5, MRRF, TMEM39A, CIRBP, SRGN, AGTPBP1, GPCPD1, BLOC1S6, LHFPL2, PHYKPL, TSPAN7, CPEB4, PWWP3A, NDUFV2, RNF38, NAV1, IL1B, UBE2B, ZFAND3, TMIGD3, RCOR1, RALGAPB, CNTLN, SMURF1, AP3B1, MDM4, ENOX2, ZNF431, CAMK2N1, NFATC3, CTDSP2, TUT4, SCAI, TIAM1, ST8SIA4, RDX, DICER1, RASAL3, KCTD12, HSPA9, PSAP, FCGBP, RPL17, ZNF407, MGAT4A, ZNF506, EML4, PLA2G15, BROX, NDRG2, SHFL, PRAM1, IRF8, RBM14, CEPT1, ANKS1A, CCND3, ATF4, TMEM163, CYRIB, HTRA1, KDM4C, CBR4, STIM1, NCOA1, PARP12, NCOA5, CEP295, ACTG1, IRS2, SLC15A2, ARHGAP6, RPL35A, EXOC3, HLA-E, GNA13, EPB41L3, YWHAZ, RNF149, SERBP1, H2AZ1, C2CD5, ATP5F1C, DOCK10, LIMK2, RAD21, E2F3, CD14, CLSTN1, AP4E1, PDLIM5, PCCA, RPL31, ASH1L, KHDRBS3, L3MBTL4, ATP5IF1, UBA7, CD55, FTO, VSIR, MMS22L, ADAM9, AGAP1, CFL1, CCNL1, TAOK3, SYNGR2, RANBP9, SLC71A2, SDCCAG8, GOLGB1, SUSD6, TUBB2A, MS4A6A, NFYC, CLYBL, ESRRG, APOC1, MYL6, DIP2A, MT-ND2, NSF, TRERF1, ANKRD10, RAD23B, DGLUCY, CAPN7, IFFO1, NDUFB2, RHEB, SCO2, THOC2, TUBA1A, MRC2, RSRC2, DOCK3, GAL3ST4, ARL6IP5, FCGR3A, NDUFC2, NASP, TAPBP, DNAJC3, ST3GAL6, ADGRB3, PADI2, CORO1A, CYRIA, ADAMTS10, TGFBR1, TKT, RPL10A, LAPTM5, MAP1B, RABL6, UBE2O, DIAPH2, IFNAR2, YWHAH, RTN4, IL18, SF3A3, HSPD1, CALY, PDXK, PLCG2, ATP11A, PPP3CB, REEP5, MIDN, COPB2, SRBD1, RGS1, ZBTB20, ZBTB46, AKAP11, NUCLEOLIN, PELI1, THADA, ATP6V1E1, FAM222B, NME3, PDK1, TANC2, DPYD, THRAP3, EID1, SURF4, APMAP, GRK2, COX6C, PIK3R1, WASHC1, MARCHF7, CEBPB, CHN2, TUBA1B, NALF1, CSK, CTNNB1, GLCCI1, TIAL1, TBC1D2B, SNX18, RASSF8, HECA, RPS24, JAZF1, RAB11A, FAM3C, NSMCE2, CALM3, RAP2A, DISC1, TSNAX, ARL15, USP40, TUT7, DNM2, PAPOLA, CARD11, CREBBP, NEDD4L, RNF2, PFN1, SLTM, UQCRC2, SLC38A2, CASS4, SLCO2B1, NRP2, MSN, ST18, LPXN, SMC1A, MALT1, RFC1, TET2, RETREG3, ATP5MJ, PAG1, POLR1D, LRRTM4, CASK, NRCAM, AMBRA1, SUMF1, HSPA1A, RPS3, CLTC, MT-ND3, SPATS2L, FNDC3B, AUTS2, NFKB1, RPS27L, MX1, ATP5F1B, ARHGAP22, ARFIP1, TUBB, NPL, NCKAP5, RPS6KA3, ARID1A, SPP1, RBM5, KIF16B, HSPA6, MEF2D, RPL37A, PSMB1, CTSD, PSD3, KATNBL1, AKNA, TMEM168, LAT2, FAU, ZNF276, PDSS2, TEFM, TBL1XR1, RPL15, PABPN1, SPI1, ELF1, NAV2, MSL1, TMPO, SLC1A2, SNX14, TPP1, CCDC88B, CYBA, STK4, TMEM259, PRDM1, PLCB2, SLC2A5, ENTPD1, USP25, RUNX1, ATP6V1H, LAIR1, BEX4, EIF5, IL17RA, HLA-DPA1, CREBZF, ZNF700, GPR155, CLIP2, GOLGA8A, LCP2, RPSA, KLHL2, NLRP1, CREM, ITGAX, ARPC5, CKLF, GUK1, NFIA, CMTM6, MRPS5, CAMK2D, GPM6B, NEFM, RABGAP1, MYO9B, CBLB, FHIT, RPAP2, EPC1, ARRDC1, ABL1, CD163, NFE2L2, KANSL1, GK, PAPOLG, FAM120A, SCYL2, PHF6, IL13RA1, OAZ1, LY86, ATP6V1A, FRMD4B, GALNT7, NCKAP1L, ESD, OPRM1, TFCP2, PCSK7, PLXND1, ATP5ME, HLTF, MCU, PLB1, CREG1, PELI2, BACH1, IVNS1ABP, RPS21, PTPRE, PARP14, SERPINB1, CAMK1D, CLU, MORF4L2, CCND1, DYNC1H1, CALU, CD58, ZBTB16, LMO7, RPL7, RNF114, SH3BP2, ABHD17A, ATP6V0C, FOS, GRAMD1B, LSAMP, TAF1D, PRNP, ARGLU1, FARS2, AHCYL1, APPL1, SLC25A12, TPP2, PDS5B, TENM4, GATAD1, SUCO, RBMS1, GGA3, APOC2, FMNL3, EIF3H, MECP2, MICU3, GPATCH8, GRK3, CSNK1A1, COX7B, SOX5, GALNT2, DPYSL2, SMARCA5, MPHOSPH8, CCDC50, POU2F1, PIP4K2A, NRG3, ACVR1, YTHDF3, MYO1F, FMNL1, FARP1, HPS3, SUZ12, AMD1, PCLO, ELP2, PDK4, RPS15, CADM2, JDP2, SORT1, KMT5B, MAP4, SEC61A1, CLASP2, NSUN3, SIPA1L1, GAB3, MBNL1, ATP5F1E, CD300A, C3, SMAD2, RPL36A, LRRC8D, CTTNBP2, SP140, FOXP1, HIVEP1, CRTC1, MED13L, PTEN, SPPL3, LPP, MTHFR, GSAP, PTPN12, CHST11, DNAJA1, VPS29, CLTA, NCOA3, SRGAP2B, AFTPH, MT3, MAN2C1, RPL22, FBXL5, FTL, HERPUD1, CAMSAP1, OSBPL11, UBASH3B, CAB39, HK2, ABR, RAP1B, EGLN1, SH3KBP1, SLC7A7, ARHGAP26, SEC24B, AGPAT5, ST3GAL1, AP2M1, KIDINS220, GNB4, VDAC1, NIPBL, PLSCR1, SLC33A1, SEC24D, CCK, RPL36AL, RNF19A, TOMM20, MCCC1, PCF11, YWHAE, ANKRD12, EDEM1, RPS13, PRKCH, SELPLG, SUSD1, IKZF2, TLR5, GPRIN3, RPS12, RPL6, RPL28, TMCC1, B4GALT1, GAB2, PNPLA8, GRINA, STX3, HLA-DQA1, SLC2A3, SUCLA2, BCLAF1, ZEB2, SKIL, TGFB1, TMEM144, SPTAN1, NAMPT, VPS35, RPS27, HPSE, DHX32, LRRC8C, TTLL3, PRKAR1A, JAK3, SCPEP1, HLA-A, ANXA5, DENND1A, SEPTIN7, PEBP1, HINT1, SON, ERC2, HBP1, COX6A1, PLCXD3, TENT4B, CERS5, RASGEF1C, AIF1, LST1, WDR37, TUBGCP3, TFEC, SERPINI1, MCF2L, IFNGR2, BICD2, CHSY1, IMMP2L, TREM2, CSMD1, YEATS2, DDX24, TBXAS1, SOD1, MED13, NDUFB8, RAB2A, NAPG, UBN2, SLMAP, MGAT1, PIAS1, PRKCB, ARSB, TMSB10, DNM1, ARHGDIA, PARK7, CSGALNACT1, PRDX2, INTS9, ETS2, FAR2, COX6B1, CDKAL1, ACVR2A, MIA2, MERTK, TYROBP, TXNL1, ZNF846, PLD3, SH3BP1, DTNB, DENND3, WASF2, DNAAF9, SORL1, DTNA, TBC1D22A, CD53, PIM1, MAPK10, LRP1, TTC7B, RUBCN, ABI2, VGLL4, AKAP8L, GYPC, TMSB4X, SND1, PEAK1, TRPM7, ATG7, PSIP1, PPP3R1, MARCHF1, TMC8, TRAPPC10, PJA2, CD63, CTNNA1, ERBB4, TIMP2, SMIM14, ANAPC5, CTSC, NDUFA13, GRIA2, AP1B1, ITGAV, SLC7A6
Column: NIHMS2069122-supplement-9.xlsx-TableS7D-Significant_DE_features_between_ALS-Ox_and_control_microglia

Paper: PMC12011103 (part 5 of 6)
